Paper: PMC10594599
Gene lists read by software from the paper's tables and supplementary files (Rummagene). Names were converted to human gene symbols, whatever the organism studied; row order is not kept.

Column: main.nxml--Gene
Genes (8): P2RX4 ACTB IL1B P2RX7 P2RX1 GABRA4 GABRB2 NLRP3
